Paper: PMC11733767
Gene lists read by software from the paper's tables and supplementary files (Rummagene). Names were converted to human gene symbols, whatever the organism studied; row order is not kept.

Column: mmc1.pdf-9-Names
Genes (6): HSPA8, LDHA, ANXA2, DIRAS2, PUF60, HSPD1

Column: mmc1.pdf-10-Unnamed_1
Genes (13): ACTG1, OXCT1, DCD, ALDOA, TNIP2, DSG1, KPRP, MED23, ENO1, AZGP1, LDHB, HSPA9, DEFA3
